Paper: PMC3306813
Source: Rummagene, which extracts columns of genes from supplementary tables. Genes are given as human symbols even where the study used another organism, and not in the table's order.

Column: v1.xml-Table_2-Unnamed_0
Genes (7): SDC1, CD8A, CD4, LAMP3, CD163, PTPRC, NCAM1
